Paper: PMC7480578
Source: Rummagene, which extracts columns of genes from supplementary tables. Genes are given as human symbols even where the study used another organism, and not in the table's order.

Column: ZJEV_9_1790159.nxml--Small_extracellular_vesicles
Caption: lEVs. However, in sEVs 11 cytokines were enhanced in response Dsg2 (Figure 5(c) and **Table 2**  Changes in cytokines associated with small extracellular vesicles secreted by squamous carcinoma cells in response to Dsg2Array proteinI-TACIL-8MIP-1BANGPT2CCL28BTCEGFRTRAIL (R4)IGFBP-3DtkICAM-1
Genes (8): ANGPT2 BTC CCL28 CXCL11 EGFR ICAM1 IGFBP3 TYRO3
